Paper: PMC13644276
Gene lists read by software from the paper's tables and supplementary files (Rummagene). Names were converted to human gene symbols, whatever the organism studied; row order is not kept.

Column: v1.xml-Table_2-Genes
Genes (20): APC ARID1A BRAF CIC CSMD3 CTNNB1 ERBB2 FBXW7 KMT2A KMT2C KMT2D KRAS NOTCH1 NRAS PIK3CA RNF43 SMAD4 TP53 ZFHX3 ZMYM3

Column: v1.xml-Table_3-Gene
Genes (18): APC BRAF CIC CSMD3 ERBB2 FBXW7 KMT2A KMT2C KMT2D KRAS NOTCH1 NRAS PIK3CA RNF43 SMAD4 TP53 ZFHX3 ZMYM3

Column: 12885_2026_16528_MOESM1_ESM.pdf-0-Unnamed_1
Genes (25): TAPBP TERT TFE3 TFEB TGFBR1 TOP1 TOP2A TPMT TPTE TRHDE TRIM48 TRIM51 TRRAP TSHR U2AF1 USP8 WAS XPO1 YAP1 YES1 ZIM3 ZNF217 ZNF429 ZNF479 ZNF536
